Gene lists read by software from the paper's tables and supplementary files (Rummagene). Names were converted to human gene symbols, whatever the organism studied; row order is not kept.

Genes (23): ACADS, ACSM2A, ADAMTSL1, AGBL4, ASPG, CPS1, ENOSF1, GLYATL2, MIGA2, MTHFR, NUBPL, PAH, PRB2, PRODH, PSPH, SEMA6D, SLC22A12, SLC22A4, SLC6A13, SLC7A5, TXNDC9, UMPS, ZNF385D
Column: 42003_2020_1383_MOESM5_ESM.xlsx-Sheet1-genes; 42003_2020_1383_MOESM6_ESM.xlsx-Comp_with_gnomAD-genes
Caption: both NMR spectroscopy and LC-MS. After validating the quality of the data, 37 and **2**  Supplementary Data 2

Genes (20): ACADS, AGXT2, CYP3A5, FADS2, KYAT3, NAT2, NAT8, PHYHD1, PYROXD2, SEMA4B, SLC17A1, SLC22A24, SLC22A5, SLCO1B1, SULT2A1, THEM4, TMPRSS11E, TTC38, UGT1A1, UGT3A1
Column: 42003_2020_1383_MOESM6_ESM.xlsx-Comp_with_Middle_East_MGWAS-Yousri_et_al_Nat_Commun_2018
Caption: including Japanese and Korean populations, but not in European or African populations (Supplementary Data **3**)  Supplementary Data 3

Genes (17): ACADS, AGXT2, CYP3A5, FADS1, FADS2, KYAT3, NAT8, PHYHD1, PYROXD2, SLC17A1, SLC22A24, SLC22A5, SLCO1B1, THEM4, TMPRSS11E, TTC38, UGT3A1
Column: 42003_2020_1383_MOESM6_ESM.xlsx-Comp_with_Middle_East_MGWAS-Unnamed_12
Caption: including Japanese and Korean populations, but not in European or African populations (Supplementary Data **3**)  Supplementary Data 3

Genes (22): ACADS, ACSM2A, ADAMTSL1, AGBL4, ASPG, CPS1, ENOSF1, MIGA2, MTHFR, NUBPL, PAH, PRB2, PRODH, PSPH, SEMA6D, SLC22A12, SLC22A4, SLC6A13, SLC7A5, TXNDC9, UMPS, ZNF385D
Column: 42003_2020_1383_MOESM7_ESM.xlsx-Sheet1-genes
Caption: Of the six associated lipids, five were associated with a single SNP (rs13888**4**)  Supplementary Data 4

Genes (22): ACADS, ACSM2A, ADAMTSL1, ASPG, CPS1, ENOSF1, FADS1, GLYAT, MIGA2, MTHFR, NUBPL, PAH, PRODH, PSPH, SEMA6D, SLC22A12, SLC22A4, SLC6A13, SLC7A5, TMEM51, UMPS, ZNF516
Column: 42003_2020_Article_1383.nxml--Genes
Caption: variants, while only a small number of variants were identified at splicing sites (Table **3**)  Summary of nonsynonymous rare variants and rare variants at splice sites in genome-wide significant loci identified in this studyAllCPS1PRODHASPGACADSSLC22A12PAHMTHFRACSM2AFADS1UMPSSLC22A4ADAMTSL1SLC6A13PSPHSEMA6DSLC7A5TMEM51NUBPLMIGA2ENOSF1GLYATZNF516

Paper: PMC7659008
